Gene lists read by software from the paper's tables and supplementary files (Rummagene). Names were converted to human gene symbols, whatever the organism studied; row order is not kept.

Genes (64): SPRY4 SLC6A1 TPH2 CALM1 GABRD GABRA4 GABRB3 GABRE PPP3R1 SLC6A13 HDC DRD1 SPRY2 GPR52 AZIN1 DRD2 GAD1 GABRB1 DRD3 GABRG1 GABRA1 GABRQ PPP3CB PRKG2 TH CALM2 SLC6A8 PPP3CC GABRG3 SLC6A2 GABBR1 GADL1 GABRA5 SLC6A11 SLC18A1 IP6K3 ABAT GPR21 AZIN2 GABBR2 SLC32A1 SLC6A12 GAD2 TPH1 SLC6A3 PPP3CA GABRP CALM3 GABRA2 GABRG2 DRD4 PRKG1 DDC PAH GABRA6 ODC1 IPMK PPP3R2 SPRY1 SLC6A4 DRD5 GABRB2 GABRR3 GABRA3
Column: abb9415_Table_S1.xlsx-Sleep-relevant_orthologs-Unnamed_3
Caption: abb9415_Table_S1.xlsx

Paper: PMC7541080
